Paper: PMC7946422
Gene lists read by software from the paper's tables and supplementary files (Rummagene). Names were converted to human gene symbols, whatever the organism studied; row order is not kept.

Column: elife-64806-fig6-data1.xlsx-Fig_6B-name
Caption: Source data for the graphs in Figure 6
Genes (310): DLX2, GRN, LOXL2, PSAP, RAB9A, AKR1B10, PPEF1, LRRC8D, NEU1, KLF5, PPP1R15A, HDAC5, TCP11L2, CARD10, TRIM16, HLA-C, HFE, SQOR, NSMF, ELOVL6, TAOK3, PEX13, PGPEP1, ALDH1A3, GSR, MB, TXNIP, NQO1, HK2, LOX, NR2F1, B4GALT5, FTH1, SLC6A6, STOM, FOLR1, PARD6B, IFNGR1, KLHL24, GSTM3, CDKN1A, PLEKHA6, EPHX1, MXD4, TP53INP1, CYP1A1, PBX1, RPS27L, SLC12A8, TINCR, CSRP2, C4BPA, PNRC1, ASPH, PGRMC2, HLA-E, ACSS2, PLEKHF1, PSCA, SPTSSA, SCPEP1, TESC, ACSL5, EEIG1, QSOX1, KIAA0930, SERPINB5, UGDH, HLA-A, DDR1, GNG11, PINK1, COA6, ZFP36L1, FDPS, G6PD, PCDH1, TNFAIP2, TOM1, CLCA2, SQSTM1, FADS2, CTDSP2, MAGEF1, NTN4, SFN, UBE2H, GDA, KCTD12, PTGS2, FLYWCH1, BCL6, CCNG1, TALDO1, TGIF1, SECTM1, FECH, BMF, CDR2L, CD44, GNE, C3, WNT5A, SELENBP1, PRDM1, SMIM14, RXRA, PDE2A, LHX4, MVP, IER3, CDK18, FZD2, BBC3, CLIP4, CRYBG1, CDA, TXN, GSTM4, SEL1L3, MCCC1, ERCC6, ADM, MDM2, F2R, ANXA4, PGD, HSPA12A, IER5, TSPYL2, WNT9A, HMOX1, BTG2, CYTH1, AKR1A1, PODXL, ALDOC, HES1, NPY4R2, DLX1, TFE3, MGST1, ALPP, GNAI1, MEF2A, APOBEC3B, NINJ1, GBP2, SLC12A3, TPRA1, FDXR, CES1, VDR, UGCG, AMMECR1, FAM171A2, TTYH3, AGFG2, IDH2, CPNE2, GAA, RAP1GAP, PIR, CD70, VIT, NRP1, SERPINE1, ETS1, AKR1C1, ABCC4, DOCK11, DDB2, CACFD1, APOL6, SLC44A2, CYP2S1, STING1, LAMB2, ATXN10, SLC20A1, TXNRD1, GADD45A, TMSB4X, GDF15, IFI16, NTPCR, HECW2, GCNT2, ELF3, TP53, PRDX1, SLC35E2B, GPNMB, ESPN, BICDL1, EGFL7, MARCKSL1, MEOX1, TMEM156, SLC7A11, SLFN5, PHLDA3, RESF1, PLCD3, COL16A1, FBLN1, GCLC, ABHD4, AKR1B15, MR1, PKD2, CHRM1, CALCOCO1, DCN, AKR1C2, ASPNAT, PERP, FBXO2, BPNT1, GFPT2, IQSEC2, NLRC5, LEPROT, AKR1C3, HOMER3, UNC5A, ZMAT3, APOBEC3C, ABCC3, NFYB, C1S, ADD3, AKR1B1, AOPEP, MAFG, CYBRD1, ALDH3A2, INSIG1, ZNF706, INPPL1, LIMK1, DDIT4, EMP1, HSPB3, TIPARP, PANX2, OSGIN1, C1RL, KRT10, PLXNB2, TRIOBP, CTSD, MGAT4B, ZNF217, IRF2BPL, IPMK, ALAS1, STAT5B, CTSC, CMBL, FTL, RAB30, GSN, GPRC5C, CDKN2B, ABCC2, PTGR1, BLVRB, ERMP1, IL6R, BAX, WNT7B, S100A10, LRP10, CABLES1, SDCBP, CYP1B1, SNCG, KDM1A, KLHL5, MARCKS, EPGN, ALPG, CEBPB, WLS, ALDH3A1, CCNG2, ZNF395, NPAS2, NCOA7, C1R, ABCG2, THBS1, RHOQ, VAT1, HSPB7, CBX6, SPSB1, AHCYL1, OTULINL, RASD2, TKT, PPP1R2, GCLM, MAP2K2, CAT, GJC1, CAPG, NPY4R, MEGF6
